Paper: PMC3159972
Gene lists read by software from the paper's tables and supplementary files (Rummagene). Names were converted to human gene symbols, whatever the organism studied; row order is not kept.

Column: msb201147-s2.xls-VPA_signature_genelist-Unnamed_2
Caption: Supplementary Table S2
Genes (330): AAAS, AAMDC, ABCG1, ABHD6, ACSL3, ACTN1, ADAMTS2, ADH1B, ALB, ALDH8A1, ANKRA2, AP5S1, APOL2, ARHGEF10, ARHGEF10L, ARMCX2, ARVCF, ATF5, ATG101, ATG4A, ATP1B1, B4GALT6, BBX, BCLAF1, BEX4, BMP7, BOLA1, BRIX1, BTG3, BYSL, C1GALT1, C21orf91, CALCOCO2, CBY1, CCDC85B, CCND1, CCNE1, CCNG2, CDC14B, CDC25A, CDC42EP4, CDC6, CDK10, CDK17, CDR2L, CHAF1A, CHKA, CHRNA5, CITED1, CLIC1, CLIC4, CNOT4, CNPPD1, CRTC1, CRYZ, CSPG5, CTDSPL, CTH, DDX18, DEXI, DIPK1A, DKC1, DNAAF2, DNAJC12, DNAL4, DOK1, DPYSL2, DTX4, DUSP14, DUSP4, DUSP5, DUSP6, DYRK2, DYRK3, E2F4, ECI2, EFNB3, EGR1, EIF1, ELK3, ENO2, EPB41L4B, EPS15, ETS2, ETV1, ETV4, ETV5, EXOSC2, EXOSC4, EXPH5, F2RL1, FAM184A, FAXDC2, FERMT2, FGF14, FHL1, FJX1, FKBP14, FOSL1, FOXN3, FOXO3, FXR2, FYN, FZD4, G3BP2, GABPB1, GDPD5, GEMIN4, GJB1, GLRX, GMEB1, GPR137B, GRB10, GREB1, GRP, GRWD1, GTPBP4, H1-0, HBP1, HECA, HES1, HMG20B, HMGN4, HNRNPA1, HNRNPL, HOMER1, HPS4, HSPA12A, HSPA2, ID2, IER3, IFNGR2, IFRD2, IGF1, IMP3, ING4, INPP4B, INPP5D, INPP5F, INTS15, INTS7, IRAK1, IRF9, JAG1, JAG2, KBTBD4, KCNN4, KCNS3, KHK, KIAA0586, KIDINS220, KIF3C, KIF5C, KLHDC10, KLHL23, KLHL24, KRT5, LANCL2, LARP6, LDLR, LGALSL, LONRF3, LPIN1, LRCH4, LRFN3, LRP8, MAFF, MAGED1, MAGEH1, MAP2K3, MAP2K6, MAPT, MAST4, MATCAP2, MCM10, MCM9, MED20, MEX3C, MICB, MINDY1, MLF1, MLLT11, MMD, MPDU1, MTHFS, MTMR11, MTSS1, MXD4, MYC, MZF1, NDRG4, NES, NFIB, NFYC, NIP7, NR4A1, NR4A2, NR5A2, NUDT11, NUP58, OAS2, OSBPL1A, PATZ1, PDGFRL, PHLDA1, PHLDA2, PHLPP1, PLAUR, PLEKHO1, PLK2, PLK3, PLPP3, PLS1, PLXNB2, PNO1, PNRC1, POLR1G, PPAN, PPAT, PPM1E, PRKACB, PRSS8, PTCH1, PTEN, PTPN12, PUS1, PVR, RAB29, RAB8B, RABAC1, RABGGTA, RAI14, RARA, RBM25, REEP1, RETREG1, RIMS3, RIOX1, RIPK1, RLN2, RNF126, RNF43, RNFT1, RPL10, RRAGD, RYR3, SACS, SALL2, SCNN1D, SDC2, SEH1L, SEMA4C, SEMA6A, SERPINB8, SERPINE1, SFXN3, SGF29, SH2B3, SH3BP4, SH3GL3, SIDT2, SLC20A1, SLC25A12, SLC25A15, SLC2A3, SLC30A1, SLC31A2, SLC43A3, SLC44A4, SLC46A3, SLC4A7, SMCO4, SMIM7, SOCS6, SP2, SPIDR, SPRED2, SPRY1, SPRY2, SPRY4, SSBP2, SSH1, ST3GAL5, ST6GALNAC2, STK17A, STK17B, STX7, STXBP1, SUSD4, SWAP70, SYNGR3, TAP1, TCF3, TESC, TFB1M, THG1L, TIPIN, TMA16, TMT1A, TNFRSF12A, TOMM40, TRAF3IP2, TRAF4, TRAK1, TRMO, TRPC1, TSR1, TTC33, TTC9, TUBA1A, TUBA4A, TUBB2A, TXNIP, UBXN8, UCK2, ULBP2, URB2, USE1, VDR, WARS2, WASF1, WASF3, WDR19, WDR3, WIPI1, WWTR1, ZBTB3, ZER1, ZNF184, ZNF277
